Paper: PMC8807557
Gene lists read by software from the paper's tables and supplementary files (Rummagene). Names were converted to human gene symbols, whatever the organism studied; row order is not kept.

Column: Table2.XLSX-RNAi_screen_target_list-Unnamed_2
Caption: Click here for additional data file
Genes (70): RNF7, PRPF19, UBE4B, MARCHF3, RNF103, TRAF3, MARCHF7, TRAF2, BRAP, RNF167, BIRC2, RNF34, RNF157, RNF11, PEX10, RNF170, RNF40, LTN1, ZSWIM2, CBLB, PEX12, CBLL1, LRSAM1, TRIM13, RNF148, TOPORS, BIRC7, RNF146, RNF8, NEURL1, MARCHF5, RNF38, MIB2, RING1, RBCK1, MIB1, UBOX5, MGRN1, PEX2, RNF2, AMFR, DPF1, PCGF3, TRAIP, LNX2, PPIL2, RNF10, RNF123, PCGF2, MARCHF6, RNF151, RLIM, UBE4A, TRAF6, RNF121, STUB1, RNF41, RFFL, PHRF1, CBL, TRIM9, XIAP, RNF126, MYLIP, CNOT4, RNF25, RBBP6, TRIM37, NOSIP, SYVN1

Column: fcell-09-803419.nxml--Human_RING_or_U-box_homolog
Caption: of nine genes produced phenotypes related to stem cell function in homeostasis during regeneration (**Table 1**)  RING/U-box E3 ubiquitin ligases showing phenotypes following RNAiRNF40MARCH5CNOT4PRPF19CBLB*RING1RNF2RNF8TRAF2
Genes (8): RNF40, RNF2, CNOT4, RING1, RNF8, PRPF19, MARCHF5, TRAF2

Column: Table1.XLSX-Planarian_RING_and_UBOX_genes-Unnamed_5
Caption: Click here for additional data file
Genes (129): RNF11, RNF41, TRAF6, RNF167, RNF121, PRPF19, UBR4, RNF217, RNF139, MYCBP2, RNF126, RLIM, TRIM11, SH3RF1, TRIM58, CBL, PDZRN3, MAP3K1, RNF185, DPF1, RBCK1, LTN1, TRIM13, ARIH1, VPS41, PPIL2, ANAPC11, BIRC7, CNOT4, MARCHF5, SYVN1, PHRF1, TRAIP, UBR2, STUB1, MGRN1, VPS8, TRIM2, UBE4B, RING1, AMFR, TRIM47, RNF148, RNF146, LRSAM1, ZFPL1, MARCHF3, BARD1, UBE4A, MARCHF6, RNF150, CBLB, MIB2, PHF7, VPS11, RNF130, RNF145, RNF38, PCGF2, TRIM33, RFFL, VPS18, RBX1, MIB1, RSPRY1, LNX2, TRIM65, MARCHF1, UNKL, RNF149, RNF14, SIAH1, ZNRF1, RNF25, RNF113A, TRIM24, TRAF2, TOPORS, BIRC3, NFX1, TRIM37, LONRF3, TRAF3, XIAP, TRIM3, CHFR, UHRF1, RNF34, TRAF7, TRAF5, RNF170, RNF32, RNF31, UBOX5, CBLL1, RNF10, TRIM9, RNF103, RNF123, RNF8, RFWD3, TRIM67, TRIM59, RNF26, RNF2, ZSWIM2, PEX2, MARCHF7, MNAT1, ARK2C, PEX10, RNF151, BIRC2, RNF44, BRCA1, TRAF4, NEURL1, TRIM56, LONRF2, PCGF3, UBR3, RNF7, BRAP, HLTF, RNF157, RBBP6, MYLIP, PEX12, RNF40

Column: Table3.XLSX-NTC_and_PRC1_genes-Unnamed_2
Caption: Click here for additional data file
Genes (10): CWC15, CDC5L, BCAS2, PLRG1, PCGF2, PRPF3, CBX1, PCGF3, PRPF8, SLC25A3
